Paper: PMC7500000
Source: Rummagene, which extracts columns of genes from supplementary tables. Genes are given as human symbols even where the study used another organism, and not in the table's order.

Column: 12920_2020_789_MOESM2_ESM.xls-Somatic_variants-Gene
Caption: Identified likely pathogenic somatic variants were different for each tumor (Additional file **2**)  Additional file 2. Pathogenic/likely pathogenic somatic variants in carotid and vagal paragangliomas
Genes (67): ANGPTL2, DDX46, SLC35H1, PPIP5K2, SETD5, FMNL1, LAMC1, SALL1, SLC8A3, GPC2, TP53, CCDC82, ZNF717, KAT6B, IYD, GFM2, FBN1, FAM193A, KLHL27, LRP1, SETX, CHD1L, KLF12, NRXN3, SRPRA, JAG1, ANKRD17, SHMT1, OSBPL8, DHX9, SCN3A, TRIP12, BLTP1, PLPPR5, NSD1, MSL2, AASS, OSTN, C1QB, XPO6, ADAMTSL1, LRRC66, EPHA5, SETD1A, ANXA13, CDCP1, SPEN, LIN54, RELN, TENM3, GPR83, CD2, ADGRV1, LMBRD1, SHC2, PPP4R1, ABI3BP, DSP, HEXD, LATS2, DERL2, ST14, DKK1, WEE1, PCDHGC5, C2CD3, ASXL1
